Paper: PMC8864518
Source: Rummagene, which extracts columns of genes from supplementary tables. Genes are given as human symbols even where the study used another organism, and not in the table's order.

Column: fcell-10-841612.nxml--Classification
Caption: al., 2016; Oubaha et al., 2016; Ruscetti et al., 2018; You et al., 2019 (**Table 1**)  Classification and functional list of senescence-associated secretory phenotypeInterleukinIL-1βIL-6IL-7IL-15ChemokinesIL-8MIP-3aGROENA-78Growth FactorEGFVEGFHGFIGFBP-4IGFBP-6IGFBP-7Matrix Metalloprotein-aseMMP-3MMP-9MMP-13TIMP-1
Genes (15): HGF, CXCL5, VEGFA, TIMP1, MMP13, MMP3, CCL20, EGF, IGFBP7, IL15, IGFBP6, IL6, MMP9, IL7, IGFBP4
